Paper: PMC2737274
Source: Rummagene, which extracts columns of genes from supplementary tables. Genes are given as human symbols even where the study used another organism, and not in the table's order.

Column: v1.xml-Table_3-Unnamed_0
Genes (39): ECH1, SMPD1, SLIT2, CALCR, GREB1, CTSH, IFI30, BIK, SNCG, CBX6, PTGES, CYP1B1, INHBB, ABCG1, CCN5, MMD, TGFB3, SDC2, ALDH4A1, GNS, MATN2, IL1R1, ENC1, ADCY9, DUSP4, IER3, CD24, DUSP1, PRPS1, DBN1, AREG, KRT7, IRF6, RAB31, LAMB1, RASGRP1, ANXA3, PVALB, TGFB2

Column: v1.xml-Table_6-Unnamed_0
Genes (21): GATA3, XBP1, VCAN, BGN, FN1, S100A8, DPT, COL6A1, RGS5, CXCL9, KRT19, FXYD3, AREG, CCL2, GREB1, SERPINH1, EPCAM, JCHAIN, ENPEP, PRG4, EMILIN1
